Gene lists read by software from the paper's tables and supplementary files (Rummagene). Names were converted to human gene symbols, whatever the organism studied; row order is not kept.

Genes (22): ABAT, ABCD1, ACADM, ACP5, ADAMTS3, ADRM1, AIF1, AIM2, AKT3, ASB2, ASGR2, B3GAT1, BTN2A2, CBX6, CCL3L1, CCR2, CD22, CD70, CREB5, CYP27A1, GIPR, IL17A
Column: Table_2.xlsx-Sheet1-ADAM28
Caption: cells, and the gene sets corresponding to these 23 immune cells were summarized in **Supplementary Table 2**  The information of genes sets for 23 immune cells for ssGSEA algorithm  Click here for additional data file

Genes (21): AHCYL1, AHSA1, AQP9, AXL, BIRC3, C1QC, CCL1, CD101, CD14, CD72, CDA, CDK5R1, CFP, CPA3, CSRP2, CYBB, DAB2, DDX55, IL17RA, SMCO4, TBX21
Column: Table_2.xlsx-Sheet1-CD180

Genes (22): ADAM8, ALDH1A2, ASGR1, BRIP1, BST2, BTN3A2, C1GALT1C1, C2CD4A, C5orf15, CAPG, CCL14, CD109, CD2, CHST15, CLEC5A, CMA1, DAPK1, DDX17, DYRK2, IRAG2, NIBAN3, PDCD1
Column: Table_2.xlsx-Sheet1-CD79B

Genes (22): AHCYL2, ALDH3A2, BCL6, C1orf54, C2CD4B, CCL20, CCL23, CCL3L3, CCT6B, CD1D, CD86, CDH2, CDHR1, CNPY3, CTSG, DLC1, FCRL1, FOSB, FOXP3, HIGD1A, RPL37A, S100A12
Column: Table_2.xlsx-Sheet1-BLK

Genes (22): ALCAM, ALDH9A1, APOBEC3A, ARHGAP15, CA2, CARD8, CCL26, CCL4, CD200, CD207, CD37, CNPY4, CRTAM, CXCR4, DCAF12, DNAJC12, FCRL3, IDH3A, ITGA4, NOTCH3, RRP12, UPK3A
Column: Table_2.xlsx-Sheet1-CD19

Genes (22): ACTG1, AKR7A3, ALOX15, B3GALNT1, CASP5, CCL18, CCL5, CD300LB, CD302, CD3D, CD83, CPM, CREB1, CSF2RA, DRC2, DUSP6, DYNLL1, FCGR2A, FCRL5, GPR183, IL3RA, L1CAM
Column: Table_2.xlsx-Sheet1-MS4A1

Genes (22): AMT, ANXA5, ATP5F1B, BBS12, CCNB1, CD209, CD3E, CD84, CEACAM3, CNR1, CRTC2, CTSZ, FCGR2B, FCN1, FCRLA, GNAI1, GPR137B, GPRC5C, LIPA, MAGED1, MMP25, NR4A3
Column: Table_2.xlsx-Sheet1-TNFRSF17

Genes (21): ARL1, ATP5MG, ATP6V1B2, BST1, CCR7, CD33, CD3G, CNR2, CRTC3, CXCL1, FCGR3A, FGF2, FTL, GRIN1, HAL, HDAC9, IL17C, LAMP3, LRP1, NUCB2, ST3GAL6
Column: Table_2.xlsx-Sheet1-IGHM

Genes (22): ATIC, ATP6V1A, CD151, CD36, CD69, CFL1, CSF2, CYTH1, DEPDC5, DUSP2, EIF1, FERMT3, GPR18, HDGFL2, HLA-DQA1, HLA-E, HSPA6, IL17F, INKA2, LRRC42, NRP2, OFD1
Column: Table_2.xlsx-Sheet1-GNG7

Genes (22): ATP5F1A, BCL2L1, CD47, CD8A, CDK5, CEBPA, DAXX, DAZAP2, EIF4A1, ESCO2, FFAR2, GPSM3, HVCN1, IL17RC, ITGA9, KLRC1, KRT86, MARCO, OGT, OSBPL1A, PDE6C, PORCN
Column: Table_2.xlsx-Sheet1-MICAL3

Genes (22): ADA2, C1QB, CAPZA1, CD48, CETN3, CTBS, DGKH, ETS1, FPR1, FUT4, IL10RB, IL17RE, IL18BP, MAK, MLST8, MMP12, PDE4B, PDIA4, PKD2L2, PSMC4, RNASE3, RUBCN
Column: Table_2.xlsx-Sheet1-SPIB

Genes (21): CD52, CLEC10A, CSE1L, CXCR1, DLL4, ELMOD3, EXO1, FPR2, GPR65, ICAM2, IL23A, IL4R, KLRF1, LILRA5, MNDA, NCF1, PHLDA1, S100A4, SERTAD2, SNURF, UPP1
Column: Table_2.xlsx-Sheet1-HLA-DOB

Genes (21): CD53, CLEC4A, DPYD, ENTPD5, EXOC6, FRAT2, GEMIN6, HIVEP2, IL21R, IL32, IL5RA, ILDR1, ITGAL, LGALS1, MRC1, PLA2G4A, RDX, SIGLEC8, SIRPA, SPCS3, STEAP4
Column: Table_2.xlsx-Sheet1-IGKC

Genes (22): CCNA1, CD59, CSF1R, ERBB3, GNLY, GPR27, IARS1, ITGAM, KIR2DS1, LAMP2, LONRF3, MAPK7, MARCKSL1, METTL21A, MGAM, MS4A6A, P2RY10, P2RY14, RAB27B, RRAGD, SLC6A4, TMED2
Column: Table_2.xlsx-Sheet1-PNOC

Genes (22): BTNL8, C5AR2, CD6, CEACAM8, CTSS, DACH1, ENG, F11R, GPT2, ITK, KIR2DS2, KLHL7, LILRB5, MBP, PARVG, PELO, PTGS2, RBMS3, SH2D6, SP100, TACSTD2, TOGARAM2
Column: Table_2.xlsx-Sheet1-FCRL2

Genes (21): CD68, CLIC2, CXCR2, DAPK2, EGR3, FCAR, GZMA, INPP5F, KIF11, KIR2DS5, KLRG1, KRT80, MMP15, NOS2, PLEK, PSAP, RNASE2, RNF125, SYNM, TNIP2, TXNIP
Column: Table_2.xlsx-Sheet1-BACH2

Genes (21): ABCA1, ADGRE3, CD7, COX7A2L, CYRIA, DPP4, GZMH, HSPA4, IGF1, KNTC1, LAMC1, MS4A2, PILRA, PNPLA6, PRSS23, PTGER2, RAB38, SRA1, STAP1, TMPRSS3, TNFRSF10C
Column: Table_2.xlsx-Sheet1-CR2

Genes (18): ABCB1, BASP1, CD96, CREB3L4, FASLG, GATA3, GZMK, HSPB6, ITGA2B, LCORL, LRRC32, NUF2, PLAU, PTGES2, PTGIR, TAGAP, TMBIM6, TNFRSF6B
Column: Table_2.xlsx-Sheet1-TCL1A

Genes (18): ADAMTS12, BIRC5, CFHR3, CSF1, CSF3R, FCGR1A, GABARAP, IGSF6, IL2RB, ISM2, LMNB1, MC5R, PQBP1, PRC1, S100A8, ST8SIA4, TREM1, ZCCHC2
Column: Table_2.xlsx-Sheet1-AKNA

Genes (16): ANK1, CDC25C, CHRM3, CSNK2A2, FN1, GPX1, HK3, ITIH2, LCK, MICA, PSAT1, S100A9, SLC18A2, STAB1, TEX264, TREML1
Column: Table_2.xlsx-Sheet1-ARHGAP25

Genes (15): AMPD2, ANKRD22, CDC7, CLEC7A, CSTA, FSTL1, IKZF1, KDM4C, KRT23, MPL, MPZL1, NCAM1, RGS1, RHOA, VNN1
Column: Table_2.xlsx-Sheet1-CCL21

Genes (14): B3GALT2, CENPF, CLTB, COL23A1, CSTB, FABP1, FES, FUCA1, KIR2DS4, NCR2, NKG7, PROK2, RTKN2, SLC25A37
Column: Table_2.xlsx-Sheet1-CD27

Genes (14): C1orf162, CAMTA1, COL4A4, CTPS1, CXCR6, FABP5, GBP3, KIRREL3, NPL, NRP1, PIK3IP1, RALB, SAMSN1, TNFSF14
Column: Table_2.xlsx-Sheet1-CD38

Genes (13): CCR9, COL5A3, CTSD, DHFR, FADD, FZD2, GLS2, PDCD1LG2, PTRH2, RETNLB, SDCBP, SELL, TREML4
Column: Table_2.xlsx-Sheet1-CLEC17A

Genes (13): CD40, DAB1, EVI5, FST, GASK1B, GRB2, MFAP3L, NFATC2IP, PDCD6, RNF141, TIMM13, TRAT1, VNN2
Column: Table_2.xlsx-Sheet1-CLEC9A

Genes (12): DLEU7, GATA2, GSTA4, HNMT, LST1, MICB, MINPP1, PRDX1, PTGDR2, SEC14L1, XPO6, ZAP70
Column: Table_2.xlsx-Sheet1-CLECL1

Genes (11): BCL2, CLEC4C, DOC2B, GMPR, HELLS, IFT80, KIR2DL1, MSRB1, RAE1, RPS24, SLC15A3
Column: Table_2.xlsx-Sheet1-Unnamed_27

Genes (10): CD4, CDC5L, EMP1, EMP3, HDC, IL26, KIR2DL3, RAET1E, RPS7, TNFAIP2
Column: Table_2.xlsx-Sheet1-Unnamed_28

Genes (10): CD300LF, F12, FGF18, HEY1, KIR3DL1, LAIR2, NME8, RPS9, SIGLEC7, UBD
Column: Table_2.xlsx-Sheet1-Unnamed_29

Genes (9): ABTB1, ACTR3, DBNL, FRMD4A, FURIN, FUT5, HOXA1, KIR3DL2, SIGLEC9
Column: Table_2.xlsx-Sheet1-Unnamed_30

Genes (9): CCL13, CRYBB1, FZR1, GAB3, HS2ST1, KLHL21, NCR1, RAB1A, TYRO3
Column: Table_2.xlsx-Sheet1-Unnamed_31

Genes (7): CHST12, FOSL1, GATM, HRH1, HS3ST1, PHRF1, SLA
Column: Table_2.xlsx-Sheet1-Unnamed_32

Genes (7): BCL11B, CLIC3, GFPT2, HLA-DQA2, IGFBP5, TSLP, WNT5B
Column: Table_2.xlsx-Sheet1-Unnamed_33

Genes (6): CDH3, GPR25, IVNS1ABP, KANK2, SIGLEC5, SLC7A7
Column: Table_2.xlsx-Sheet1-Unnamed_34

Genes (6): GREM2, KIR2DL2, LDB3, MYL6B, SLAMF9, SPP1
Column: Table_2.xlsx-Sheet1-Unnamed_35

Genes (40): ADAMTS3, ADAMTS5, BMP1, CAPNS2, CDH1, COL4A3, COL4A5, COL4A6, COL9A3, CTSL, DMP1, ECM2, FBN1, FBN2, FGA, FGB, FGG, FLRT2, HAPLN2, HAS3, ICAM1, ICAM2, ICAM3, ITGA1, ITGA5, ITGA6, ITGAD, ITGB4, KLK7, MFAP5, MMP10, MMP13, MMP7, NCAN, PXDN, RGCC, SERPINF2, SULF1, SULF2, WT1
Column: Table_1.docx-0-SCUBE1
Caption: 328 ECM-associated genes were obtained based on gene ontology terms, which were attached in **Supplementary Table 1**  The 328 ECM-associated genes provided by gene ontology terms  Click here for additional data file

Genes (39): ABI3BP, ADAM10, APP, B4GALT1, BGN, CD44, CD47, CFLAR, COL16A1, COL1A2, COL8A1, CRISPLD2, DPT, DSPP, FOXC1, GAS6, HAS2, HSD17B12, IBSP, ITGA8, ITGB2, JAM2, KLKB1, LCP1, LOX, MELTF, MMP1, MMP19, MYH11, NOX1, PDGFB, PTK2, SCUBE3, SERPINH1, SPOCK2, TCF15, TTR, VCAN, VIPAS39
Column: Table_1.docx-0-ITGA4

Genes (40): ADAMTS14, ADAMTSL2, ADAMTSL4, AGT, CAPNS1, CCN1, CHADL, COL10A1, CSGALNACT1, EGFLAM, ETS1, EXOC8, FURIN, HTRA1, ITGA3, ITGA7, ITGAV, ITGB7, ITGB8, LAMC1, LOXL3, MMP15, MMP16, MYF5, NOTCH1, PDGFRA, PDPN, POMT1, POSTN, SCX, SERPINB5, SOX9, TGFBI, TIMP1, TIMP2, TLL2, TMPRSS6, TNC, TNFRSF11B, WNT3A
Column: Table_1.docx-0-CST3

Genes (40): ADAM19, ADAMTS20, ANTXR1, ANXA2, ATXN1L, CAPN1, CAPN2, CARMIL2, CCN2, CLASP2, CMA1, COL18A1, COL5A2, COL8A2, COMP, CTSV, DDR1, DDR2, ENG, FGF2, FLOT1, FMOD, ICAM5, ITGA10, LAMA4, LAMA5, MATN3, MMP20, MMP8, MPV17, NID2, PDGFA, RECK, RIC8A, SERAC1, SERPINE1, SPINK5, SPINT2, TLL1, VTN
Column: Table_1.docx-0-LOXL1

Genes (40): ADAM15, ADAM8, AGRN, BSG, COL11A2, COL14A1, COL27A1, COL4A2, COL9A2, DAG1, EGFL6, ELF3, ERO1B, FOXF1, FOXF2, GPM6B, HAPLN1, ITGA2B, ITGB3, JAM3, LAMA1, LAMC2, LUM, MADCAM1, MFAP4, MMP2, MMP3, MMP9, MYO1E, NID1, NPNT, PHLDB1, RAMP2, SH3PXD2B, TGFB1, TGFBR1, TNF, TNR, VIT, WASHC1
Column: Table_1.docx-0-KAZALD1

Genes (40): ADAM12, ADAMTS2, ADAMTS4, ATP7A, COL19A1, COL5A3, COL7A1, CREB3L1, CTSS, DNAJB6, ELN, ERO1A, FBLN5, FGFR4, GFOD2, ICAM4, IHH, ITGAL, ITGAX, ITGB1, KDR, KLK2, LRP1, MATN4, MMP14, NDNF, NOXO1, NR2E1, OPTC, P4HA1, PLG, PRSS1, SFRP2, SMAD3, SMOC2, SPINT1, SPP1, THSD4, TNXB, VPS33B
Column: Table_1.docx-0-VWA1

Genes (40): A2M, ACAN, APBB2, C6orf15, CLASP1, COL12A1, COL13A1, COL4A4, COL9A1, CTSG, CTSK, ELANE, ERCC2, F11R, FBLN1, FOXC2, HAS1, HPN, HPSE2, ITGA9, ITGAE, ITGAM, ITGB5, ITGB6, KIF9, LAMB2, LAMB3, LOXL2, MATN1, MFAP2, MMP12, MPZL3, NF1, NFKB2, NPHP3, PECAM1, SH3PXD2A, TGFB2, TPSAB1, VWF
Column: Table_1.docx-0-PHLDB2

Genes (39): ABL1, BCAN, BCL3, CCDC80, COL11A1, COL1A1, COL2A1, COL3A1, COL4A1, COL5A1, COL6A1, COL6A2, COL6A3, CPB2, CTRB1, CTRB2, CYP1B1, DCN, DPP4, FAP, FERMT1, FN1, FSCN1, GREM1, HSPG2, ITGA11, LAMA2, LAMA3, LAMB1, LAMC3, MMP11, NPHS1, OLFML2A, PLOD3, PRDX4, PRSS2, SPARC, THBS1, VCAM1
Column: Table_1.docx-0-ITGA2

Paper: PMC9493030
